Gene lists read by software from the paper's tables and supplementary files (Rummagene). Names were converted to human gene symbols, whatever the organism studied; row order is not kept.

Genes (1985): CIAO2B, CHCHD7, PPP1R15B, KLHL9, SH2D3C, VPS45, RAD21, HDLBP, SNX10, RSRP1, VPS13C, RESF1, TTC1, ABCG1, ERBIN, SH2B3, VMP1, VPS53, RPS15A, AKR1A1, USP14, MT1G, CXXC5, AKAP8, DAP, KIF11, MARCO, GNG2, VPS54, CASC3, ZFAND5, PIK3AP1, EVI5, SAT1, EIF3F, CR1, KATNAL1, P2RY13, PHKB, ACTB, SCIN, CRYAB, CSE1L, HNRNPF, SERP1, RERE, HMGCS1, GINM1, NUDT16, RAN, LYSET, S100A10, DOCK10, PYCARD, ZDHHC24, POLR2E, DDX52, TMEM50A, EIF4A3, CHD4, CSDE1, SAE1, UBE2D4, SHFL, ORC6, NFIA, CD47, NUP160, SDC3, LYN, LARS1, TLK1, CEP295, LRRC25, KTN1, AKIP1, RPS29, HSD17B12, NPEPPS, HACD2, NUP50, AIMP1, NAT8, DCAF5, ATP6V1B2, RAPGEF6, UBE4A, TENT5A, STK3, CCM2, POLR2C, BTF3L4, SEC61A1, IL17RA, KIF18A, STRN, AP1B1, CD33, TSC22D1, FKBP15, CLK2, ZNF641, GIMAP7, EIF4EBP2, FASN, BAHD1, ATP6V1E1, RBM10, SLC22A8, SCP2, KPNB1, UAP1, MT1E, DICER1, TRABD, MAPK1, DMXL2, DDX54, ZMYND8, PICALM, EIF4A2, MRPS16, MRPL36, RPS11, PHYH, PAOX, CPNE1, CFL1, TRIM24, QSOX1, RBM6, RPS14, SESN3, RICTOR, CMIP, LRP1, ADGRE5, NT5C, NFKBIA, NRIP1, NHP2, CFP, DHX8, WBP1L, SCLT1, AKR1B1, BNIP2, RXRA, RPS24, SELENON, LHFPL2, FAM91A1, ZNF799, ASPM, MRPS18B, TIPARP, ABCE1, INAFM2, KIDINS220, RPS19BP1, TMED9, MSN, SKI, KDSR, ROCK2, CFD, PSME2, YWHAZ, ATP5F1E, STAG2, ROCK1, SNAPC1, NIPAL3, PRRC2B, HCAR2, DNAJC19, RGS1, SCRN1, IL18, RNF145, TES, NRP2, CHMP2A, LGALS1, NUCKS1, RAP1A, WSB1, RANBP9, STAT3, PCBD2, RAB5C, COX7C, TFCP2, DPH3, MYLIP, BARD1, PNPLA8, ATP6V1G1, IK, MPHOSPH8, ATP6V1A, GIMAP4, LACTB2, TXNL1, DDIT3, SUMO2, CXCL12, CA5B, CYSTM1, ZFP36, UBXN2B, VIRMA, C12orf43, ACE, PSMC4, COX6B1, CSTB, SKIC3, SERTAD1, GPATCH11, WIPI2, ATP1A1, FBL, TBC1D8, ATM, TXN2, TCIRG1, ARHGAP21, COMMD3, TREM2, KMO, C1orf35, TCEAL4, NSD1, PDLIM5, MMP24OS, PSMB2, TXLNA, HMGB2, ACP5, CCNH, PDS5A, BMS1, PRR13, SPECC1, GSTA1, RAP1B, CHSY1, TAF1C, GPBAR1, TNFRSF1B, KIAA1143, ALDH8A1, ITGAL, MGP, MLLT10, LSM3, KDELR1, EI24, MGME1, ANKRD12, MAD1L1, RAP2C, MTX3, PDP1, CWF19L2, NET1, RBM25, JMY, PRR11, TASL, LIMCH1, ARHGAP15, CREM, ATF4, CCNL1, OAS2, CCNT1, FYB1, CARD19, FGD2, RNF20, LPIN2, MCRIP1, PAXBP1, ABR, BAG6, GCLC, BAG3, CARS2, TRAPPC1, PSPC1, ENPP2, FNIP2, CEP135, SERF2, ARCN1, ETV5, RAB5B, RASGEF1B, SLF1, CDC27, RELCH, ANKRD49, SUN2, UBE2R2, LTBR, TOP2A, NT5DC2, IRF2, MEF2A, FAM177A1, FTH1, ZNF280D, PLPP3, CDK6, COA5, RAB13, CLPP, STK17B, KRT10, ETV3, SMC5, HMG20A, CORO1C, PIK3R1, RHOC, C6orf89, UTP23, DDIT4, LAPTM4A, RPS7, TLR7, ZNF100, MAP3K12, TRIM22, USP15, SMCHD1, LIPA, CAST, GNB1, ANLN, MIB1, VPS9D1, ZNF91, PLXNB2, SLC49A4, ZNF804A, DESI1, CCL4L2, KDM5A, ATP6V0D2, MEAF6, CAPG, PTPN11, BFAR, SEC23B, SLC1A3, MED4, ARHGAP12, CENPU, SDHB, RBM43, CCT6A, HLA-DPB1, SRSF7, TGFBR1, PLOD3, HCK, NR3C1, ATP6V1F, DNAJB11, PLD3, TIMELESS, NCOR2, ICE1, R3HDM1, ISCU, RNF130, IQGAP1, PIK3C2A, PARP12, CTSD, MRPS15, TXN, SOS1, BAZ1A, DYNC1I2, HMMR, CSF2RA, NUP42, FBXO7, GPR108, KIN, RRP1B, PYGL, IDH3A, ULK2, FGB, RAB18, RPL19, RFC1, CENPC, ANP32B, SHOC2, PLIN2, SLC4A4, TGS1, UPP1, NME1, ATP5MJ, MARVELD1, ID3, RPS26, CDC73, HTRA4, MACROH2A2, TUBA1C, RCN1, HSPA1A, ELAC2, AP1S2, BRD7, MBD3, MRPL1, SLFN5, SIGLEC9, FCN1, ZC3H15, ENO1, IFT20, MT1H, PHPT1, COPA, ATF7IP, TMEM167A, ATP6V0B, MOGS, KPNA3, CDK11B, KPNA2, SLC25A19, FADS2, PTPN1, RGS2, DENND6B, MAP4K4, DDX5, GPX3, SLC31A1, CALM1, HEXB, EIF1, ANKRD10, SURF6, ARPC3, ZNF207, ERO1B, ZCRB1, PLEKHA3, SLC25A4, OXR1, TUT7, NR2C1, AP3M1, PPA1, EFNB1, DNAJB1, BASP1, EIF5, CHMP1A, DYNLL1, CCDC152, ZNF800, TGIF1, RPN2, SRGAP1, HLA-DMB, CENPK, NDUFA12, CROT, CELF2, POU2F2, ACBD6, BRI3, NSMCE3, RNF40, PDCD6, FRMD4A, PPIP5K2, VAMP8, ALOX5AP, ELOA, RWDD1, SGO2, KPNA1, LRRC58, ACTR8, PARP1, DYNC1LI1, SCIMP, DNAJB14, NSA2, PHTF2, MCL1, AP3S1, ELOF1, RPL27A, SBDS, AZI2, MEF2C, TYMP, HNMT, SRP72, CSNK2A1, MRPL19, TUFM, CORO7, NR2F2, FDPS, NAA10, PLGRKT, SUZ12, LRPAP1, CNOT1, TTF1, CORO1A, STOM, CALCOCO1, GPATCH8, IFNGR1, STX16, CD164, CBX1, SDCBP, PRP4K, SELENOS, ARHGEF6, CD99, HBEGF, CEPT1, H1-2, CCDC186, PDCD10, SASH1, CCR5, HAPSTR1, GMPS, PPFIBP2, NDUFB3, C1GALT1, NUP58, INPP5D, CUTA, MYNN, SELPLG, PTPN7, PSAT1, EIF3D, CLIP1, GPR183, DIAPH1, GDF15, PLEKHB2, NCAPD2, GNAI2, ZNF331, ASCC1, HVCN1, DNAJC5, TLR6, PSME4, MNDA, IFI30, UBE2B, PLIN3, CDC37L1, CHCHD2, B3GAT3, NDUFS7, PSMD2, HTT, FABP5, DST, CNTLN, PON2, NFU1, DHRS7, MT-ND3, SDS, SLC2A3, PLA2G7, SNW1, TNRC6A, TERF2IP, HLA-DQA1, ARHGDIB, ANKRD13A, ZNF385A, ENOSF1, PHACTR2, SSB, CSTA, GNPDA1, KDM4C, LRRC8C, CX3CR1, CUL3, METRNL, CPVL, MRPL14, OGFRL1, CYB5B, TNFSF13B, PNRC1, MYC, BABAM1, NMI, TBC1D4, MAPK1IP1L, MZT2B, MPHOSPH10, BHLHE41, RALA, PPDPF, TRIM38, ZGRF1, HLA-B, ZNF431, ACAA1, BKGD, CWC15, CD14, FCGBP, CCT2, TOPBP1, HNRNPC, CXCL8, POLR2B, GATB, CHORDC1, ACIN1, ACSM2B, EMP3, ARL6IP1, MED31, MAN2A1, SAMM50, H3-3A, SFT2D1, SPARC, DSE, CENPF, PLEKHO1, ITPR1, ITGAX, FAM120A, TRIP12, ZNFX1, TRA2B, CKAP2L, CLSPN, HSP90B1, ERICH1, CSF1R, PPFIBP1, ADI1, UBE2C, KMT5A, AKNA, TACC1, GALNT6, G3BP1, INTS6, PPM1B, GSTK1, DKC1, GLRX3, ZNF677, PLK2, IGFBP5, USP12, SQSTM1, GPR84, ADIRF, VPS28, ATF3, CD300C, SLC7A7, PSMD1, PSKH1, CADM1, KDM3A, SLC25A5, BZW1, NFKBID, FDFT1, DOCK5, ZNF397, SYVN1, CLTA, CPPED1, LPL, NRDC, FBP1, PET100, NUBP2, KCNE3, CCL3L1, PGM2L1, DMAC2, ESD, ATP5IF1, PPM1K, TMEM14C, XPO7, IRAG2, NDUFC1, RNMT, PPP1R14B, RIOK3, MCM6, TMSB10, KNOP1, VEGFA, GBP1, CCDC174, SMC4, TERF1, PSMA1, ANXA2, GCNT1, COX6A1, GRK2, ZC2HC1A, CDC42, NMT1, COXFA4, SMARCC1, SLC40A1, C3, SEC31A, HSBP1, MEST, ZNHIT1, CAP1, CDC37, BLVRB, CLTB, ABRACL, MT-ND2, RB1, LYVE1, EIF4E, ZBTB7B, NUSAP1, LGALS8, RAB20, RIC1, UBC, ARL2BP, TUBA1B, HLA-DMA, FAM50A, TRMT112, SKIL, CREB1, PHC2, AIG1, DAZAP1, CSPP1, CIP2A, RAC1, FUCA1, XPNPEP3, CCNY, PLTP, IDH2, LRRC47, LEO1, ZFHX3, PLEKHA2, RBP4, CDK19, TMEM208, DIPK2A, ZNF384, TCAIM, CD9, DEK, TTC17, GFM1, EXOC1, GNAS, LDLR, GSN, LGALS3, TMEM258, NOPCHAP1, TPX2, TMT1A, CXCL1, WDR70, CTNNB1, VAT1, YTHDF2, GOSR2, BORA, SOD2, CAMK1D, ZBED5, GLUD1, CARD16, ELL2, EIF3A, MED13L, POLR2G, TM2D1, CRTAP, UBA52, MS4A6A, PMP22, CNRIP1, COQ3, TIMMDC1, OCRL, NDUFB6, SREBF2, SAMD9L, CIAO2A, RPL7, GCHFR, INSIG1, TCEAL9, ALDH3B1, CSGALNACT2, WDR82, TROAP, ANKRD22, EMC4, EIF2AK2, SUPT4H1, TSTD1, SLC16A9, PARP9, CD37, RAB10, UBAP2L, PNN, NPL, XRRA1, NBPF14, MYOF, RBX1, HBS1L, HDAC2, DENND3, CYC1, HPF1, ZWINT, RSRC1, MT2A, RARRES1, EEA1, TANK, KDM3B, IRF7, DDX24, RCSD1, UPF1, TCF20, ABI3, XYLB, XRCC5, DPP4, TCEAL3, EPC2, WDR1, CERS6, MOB4, MT-ND4L, RGS18, HCCS, ITM2C, ARL4A, BPTF, NDUFV3, NCKAP1L, CENPE, SLFN13, RAC2, MTHFD2, SF3B4, HLA-F, NEDD9, GBP2, SNAPC5, FZD1, DCTN2, CCND1, SLMAP, FPR3, PMF1, ARID4A, H1-3, ATP5MF, ALDOB, LYST, HLA-DQB1, ZNF652, MLEC, RAE1, GIGYF2, USP37, UNC5B, ROGDI, PPP2R3C, ASH1L, IFNGR2, CMSS1, FAM162A, LSS, LUC7L2, PTTG1, SERPINB1, CD1D, CKAP4, PLEK, COLEC12, STAT6, GMFG, TFRC, BSG, MARK3, MRPS10, MT1X, EXOC5, RAD23A, SMC2, TIMM10, FAM111B, GCC2, C17orf75, ZFYVE16, CITED2, RFTN1, CDC16, METAP2, PAPSS1, ACMSD, PAIP2, HPS1, PCF11, TIFA, MKNK2, CCR1, TXNDC15, HELLS, SLC35E1, MIA3, RUFY3, PSMB7, SPG21, SLC66A3, AMDHD1, CAMK2D, IFT25, PIK3CD, GSK3B, NSRP1, GSPT1, SIRT1, GADD45GIP1, PFDN2, GNA15, BOD1L1, JKAMP, FADS1, C1QB, SLTM, HS2ST1, LMNA, ASPDH, EIF5B, COX7B, FEZ2, PNPLA6, PKD1, FDX1, NRDE2, NKTR, THRAP3, SAPCD2, GPALPP1, SSPN, CHFR, CD46, OSTF1, VAMP2, ADAM28, ASAH1, FBXL5, ST7, S100A2, SRSF10, SETD2, NDUFA8, SLC39A10, CCT5, TNFAIP3, H4C11, SORL1, RBMXL1, ISCA2, NUF2, GLS, ECH1, NUPR1, SUCLG2, ATG4A, OTULINL, ACYP1, GALC, APBB1IP, SRM, CD52, TOP1, STARD7, VTA1, RTN3, GATM, POLE4, BRCA1, CYTH1, NDUFA5, CAND1, BCLAF1, PCMTD1, FUOM, TAP1, ACADM, RARRES2, LUC7L3, MGAT2, PARP8, PFKFB2, SLC12A1, CHMP1B, ZNF37A, HES1, SLCO2B1, CHMP2B, VSIR, AGGF1, PISD, RPL10A, SERPINB9, HAMP, SERPINF1, POLD3, ACP1, TLR1, NDUFS4, AGTPBP1, MACC1, RPS4Y1, HECTD1, PDAP1, TRMT1, MTERF4, CUEDC2, CD93, CXCL3, FOSB, ZYX, AGTRAP, FNTA, KLF2, SEC23A, CDK12, KLF3, GPX4, ANXA1, AGPAT3, PRMT9, MGMT, RPS4X, NUDCD3, SPG7, IDH1, PRRC2C, RPL41, RHOBTB3, MCM3, HSPA1B, C17orf58, FBXO33, TNF, NDUFAF3, SLC35E3, ETV6, HDAC1, MBD1, ASPH, MCM5, TRAM1, KCNQ3, MKRN1, SLA, SPRED1, LILRB2, LILRB5, CALR, PIGC, CCT3, PYURF, HIF1A, DHRS7B, SERPING1, HMGCR, CYTH2, WASHC2C, FARP1, CDV3, GATC, MRC1, NCOA4, PPM1G, TBC1D22A, UMOD, ITGB2, IRF1, TOB1, HIP1, UCP2, SESN1, POLR1D, RASGRP4, MIDN, IFIH1, SNAP29, MIEN1, CENPB, GPATCH2L, ZNF844, TPM3, RHOT2, CCL4, NUDT3, CKS2, HSD17B4, MRFAP1, TGFBR2, TMC6, NPC2, ARID5B, ALDH9A1, RABIF, CTR9, CYP27A1, YTHDC2, ZNF317, PARP4, SYK, ZNF644, OLFML2B, PAXX, DAB2, TRIM8, MRPL42, HMGB1, SPEN, DDX28, URI1, ANXA11, SCAMP3, UHMK1, SPRY1, CEMIP2, ACAP2, SPATA6, STMN1, RBMX2, RBM3, SLC35B1, RASSF2, CEP350, MCM4, DYNLT1, APOC1, PRMT1, MRPS35, ARPC5, S100A6, COPZ2, TCF7L2, FYTTD1, AKAP12, ATF6, POLR1F, TNFSF12, COPB2, PMFBP1, RABGAP1, PPCS, ATP5PF, RCOR3, ACTG1, TMF1, F13A1, GNB2, LY86, STK38L, NDC80, CHD9, MAEA, SEC14L1, EZR, SDF2L1, PRNP, ARL4C, RNF38, ADD3, CAMSAP2, SMS, PRIM1, SREK1IP1, C18orf54, CLTC, AP2B1, C1QA, FOXN2, AP3B1, GAPDH, MX1, SNRPG, CXCL2, HERPUD1, HLA-DRB1, PNISR, NAPG, NR4A2, GTF2B, TELO2, HLA-C, BRCC3, ATP1B1, UBAP2, COQ7, BLMH, COPS5, TMX4, LST1, SLAMF7, PFDN6, SSBP4, CDKN1A, ODR4, NUP62, BCCIP, FAM13B, SMAD2, RNF187, AP2A2, ATP7A, RAD51AP1, RPS8, TMPO, LTAP1, RABAC1, NAA20, CAMTA2, ARHGAP4, FAAP20, ITPRID2, MIOX, GDE1, TIMM44, DENND1C, FCGR2C, TAGLN2, IDI1, NUB1, TMSB4X, IGSF6, BCAT1, SUGT1, CYBA, USP34, EMP1, NDUFAB1, MORF4L2, ARID5A, MITF, RPL15, DDX18, MTNAP1, NICOL1, TRIM44, MOB3C, HACL2, BTN2A1, TCOF1, SGK1, EIF4E2, VCPIP1, REC8, PRKAB1, ATXN10, GIN1, ENY2, DENR, COLGALT1, RRAGD, PCBP2, UBXN7, PLEC, ADAP2, PDIA4, EIF4G1, LAP3, ECT2, FPR1, LILRB3, S100A9, SETD3, BMPR2, UBR1, SNX29, SUCLG1, CDC25B, PAG1, CCDC159, CAPZA1, DHRS3, CRYBG3, SH3BGRL3, CCDC150, FANCL, NDUFC2, PA2G4, SMPDL3A, ESCO1, COXFA4L3, YPEL3, SERINC3, NOP56, RNF115, BTN2A2, S100A13, MRFAP1L1, FN1, MT-ND6, PDCD5, BTG3, SDF4, TBC1D12, VMA21, FRA10AC1, YWHAB, KNG1, RPL21, CCDC112, EPB41L3, IL6R, SH3GLB1, FIP1L1, RPAP3, SH3BGRL, ZDHHC20, DCTN4, RPL23A, RPAP2, RNF41, MRPS23, TAMM41, MRPL51, EMILIN2, ACBD3, TUBGCP2, SH3KBP1, RPS27L, NTAN1, SQLE, WAPL, MIA2, PPIG, RTF1, ITSN1, YME1L1, TZMP1, ATOX1, HDAC7, METTL26, PTOV1, CYRIB, BID, CCDC43, WWP2, RPL4, ZNF24, AAK1, APEX1, UBXN11, CCL5, ARLN, RRAS, CXCR4, TPRKB, SMARCC2, MAN1A1, CFLAR, MIGA1, FOXP1, CCL2, FSAF1, RPS27, CXCL14, HPGDS, ARL5B, NCF2, RPS12, SMARCA2, FLOT1, LPIN1, MAP1LC3B, PHF11, ATG4B, ACBD5, JAML, NCOA7, GSTP1, BEST1, MYL6, CHTF8, GRPEL1, CCDC107, MUS81, WASL, BCAP31, UGT2B7, KCNMB1, ASMTL, BRCA2, ERGIC3, MIX23, FMNL3, LMO4, RBM47, STX8, ATRAID, FXYD5, CCT7, PDIA6, DNAJC13, SPAG5, USP48, TUBB4B, PIAS1, ZBTB7A, POM121, JDP2, SAMHD1, AKAP13, IFIT3, HRH2, NOP10, BIRC5, ACTR2, CLSTN1, IGFBP7, NAE1, ATP6V1D, DDX46, CFDP1, BDP1, ELF1, QSER1, HPCAL1, TOB2, PSMC1, SPP1, MBD4, TMEM179B, LILRB1, CTSA, CBX3, RFC3, TFAP4, SLC38A10, WHAMM, ZNF106, DUSP6, EMC10, TMED3, OLR1, ZBTB1, PUM1, MESP1, BIRC3, RPS3A, DUS4L, EIPR1, CMTM6, FKBP8, PYM1, HSPA8, KIF15, TTC9C, DUSP1, GAPT, NMRK1, MYADM, TOMM7, GLRX, UBLCP1, FLNA, CIAO1, ANKRD11, TNIP1, NCEH1, MYO1F, DNAJC9, FKBP14, RC3H2, VEZF1, TMBIM6, PCMT1, GLMP, DHX16, UBQLN1, CEP63, SELENOK, ARIH2, PNKP, SDC4, ARHGAP35, MYSM1, CDKN3, REX1BD, NAA15, HMOX1, A2M, KCNJ5, MRPL35, PRR14L, GADD45G, STING1, ANKRD36, APOBEC3C, CHEK2, NDUFA11, LRP10, ZCCHC2, RRP15, TIMM17B, LMAN2, ZEB2, NBPF12, OSTC, TOMM20, LGALS9, RAB29, NFIC, AIF1, TMEM135, BAG4, DNAJC2, CD68, IL1R2, CYCS, PFN1, PTER, DIAPH3, ELP3, FCER1G, CASP4, CYP1B1, ETNK1, CD86, TMEM41A, HLA-DQB2, CMKLR1, ALDH1A1, CYBB, VRK2, FCHO2, GLE1, CLU, HEXA, ADA2, IFRD1, NCK2, TGFBI, CAPZB, KCNK6, DYNC1H1, IFI27, COPZ1, PHACTR4, MAGT1, MBNL1, FABP3, MAFF, RPL39, TOX4, TRIOBP, SLC25A1, KDM6B, KDM4A, TARS1, NXF1, MAP3K2, FSCN1, MRPL58, UBE2V2, ZCCHC10, CPSF2, TLN1, TSPYL1, SPATS2L, ZNF638, BRWD1, SCNM1, GLA, COPB1, CTSK, SGO1, GCLM, NR4A3, BIN1, LRIF1, EPSTI1, ESF1, WDR43, FOXJ2, APLP2, NRBP1, SEC11A, MAP3K8, TPMT, DDX21, SHPRH, MTHFR, PRKACA, TK1, POMP, LILRB4, PPP2R5C, PPP1R18, CNPY3, MPDU1, TUBB, GRHPR, PCLAF, PPP1CB, IRAG1, GARRE1, CARD8, UBE2E3, LARP7, SCD, NUP205, CRYL1, DDX3X, PSMD11, MRAS, OXA1L, MRPL43, PHACTR1, STARD4, ATP5PD, LBR, HSPE1, MRPL49, CAMK1, ARHGAP27, DPP7, EGR2, UBALD2, ADD1, MMP7, MTRFR, SIGLEC7, RRBP1, QKI, GTPBP4, BAX, JAK1, NUS1, RBM5, N4BP1, CFAP97, BSDC1, SCAF11, NOMO1, CYLD, CLIC1, PNKD, EBAG9, CCRL2, SDAD1, ACOT7, AURKA, RPL22, GTF2H5, PDCD11, RALBP1, RUFY1, PPIB, AXL, NSMCE1, INIP, APOE, PSMD6, CAPZA2, CHI3L1, FAR1, FUCA2, TNFAIP8, POP1, DNAJC21, ASAP1, MPC2, C1QC, GBP4, DR1, IVD, ZMYND11, TLR4, CYB5A, FKBP5, GLTP, TNFRSF1A, RNPC3, CD83, PSMA2, UBXN1, PKN2, LYZ, CNOT6L, GPNMB, CCDC14, BET1, SH3GLB2, MAF1, RAB6A, CIRBP, SFXN4, BAZ1B, ZFP36L1, UGCG, PSME1, TRIM28, MSL3, ZNF281, SLC47A1, WASF2, STUB1, NDUFS6, CARHSP1, PHLDA1, ASF1B, XIAP, TLR2, RABGAP1L, SMC1A, PPP2R5D, DOCK4, HSPH1, PLK3, BLOC1S1, CLEC10A, SWAP70, CARM1, ARFIP1, HNRNPL, MRPS25, EFHD2, ITPRIPL2, TPP2, COMMD6, MAP3K13, RNF19A, CD163, ABHD14B, ZFAND3, PSMB9, HLA-DQA2, DNAJC1, CCDC47, BAZ2A, APP, KNL1, CDCA2, POLD2, CRBN, AP1M1, KIFAP3, TRIM13, FBXW7, WAS, EXOC2, CD300E, UACA, RPL30, MIS18BP1, NBEAL1, MVP, METTL23, INTS10, GTSE1, SETD5, RPL37A, FCER1A, VCP, TSPAN31, PSMB3, DOK2, TAF1D, COX17, UBA5, RGCC, PDHB, TIMM8B, SLC7A1, MARCKS, HS1BP3, NAA50, MGLL, UTP3, NCBP2, H1-4, JUNB, CD24, CBX6, SNX1, UBB, C1orf162, DARS1, GASK1B, SRGN, BPNT2, PIM3, WDFY4, SHISA5, SPCS2, PRKCB, REV3L, SH3BP2, AP3D1, DNM2, SNRPB2, PHF20, CPM, TSG101, RHOT1, CEP85, CTBP2, MRPL9, MSH3, PAK2, MYDGF, CSNK1D, TOR2A, LILRA2, SMIM26, RNF213, ESCO2, HSBP1L1, UXT, SCARB2, SNX3, RPN1, PAPOLG, CTSB, VPS25, GTF2F1, FXR1, RAB42, PTAFR, C1orf54, TMEM87A, GPN3, NDUFB9, MRPS7, RPS19, STAB1, LILRA5, FCGR3A, PLAUR, IPMK, CC2D1B, EIF5A, TMED2, NFYA, RAB4A, COQ4, HAX1, PDXDC1, MED15, PPP6R3, ATP5F1B, HNRNPR, ALKBH7, H4C6, EIF3K, ZNF225, FBXL3, LSP1, PPARG, FMO1, TMEM147, NFE2L1, C6orf62, CLEC4E, IDS, ZFP36L2, VHL, CCDC82, ARF3, SOX4, HEXIM1, EIF3J, NQO1, MAP1S, RASSF4, SOAT1, ANKRD17, PARN, MPLKIP, PSMD13, NUCB1, CLRN3, GRN, YPEL5, PDE8A, SUB1, SUPT6H, NFKBIB, COTL1, SRSF5, FOXM1, TNFSF18, MAGEF1, TTF2, CAB39, RAB31, G0S2, IPO8, SAMSN1, TIMP1, PPIA, AMD1, YIPF3, RLIM, CKLF, LSM7, ATP6V1C1, SLC8A1, TIMP2, MFHAS1, SLC38A2, THEMIS2, ELP2, FNBP1, PRPF6, SEC13, HLA-DRB5, MKI67, SYNE1, RPL35, LNPEP, GM2A, WBP11, SPDL1, MMADHC, RNF141, SAP30BP, SSRP1, VASP, ZMAT3, HSD17B11, TCF25, FERMT3
Column: Table_5.xlsx-MC-gene_id
Caption: Dataset integration showed DEGs of monocyte and macrophage subsets ( **Supplemental Table 5**)  DEGs in immune cells from IgAN and control subjects  Click here for additional data file

Paper: PMC8085501 (part 12 of 12)
